Paper: PMC6548457
Gene lists read by software from the paper's tables and supplementary files (Rummagene). Names were converted to human gene symbols, whatever the organism studied; row order is not kept.

Column: v1.xml-Table_1-Sensor
Genes (11): AIM2, CGAS, IFIH1, NLRP3, RIGI, TLR3, TLR4, TLR5, TLR7, TLR8, TLR9
